Gene lists read by software from the paper's tables and supplementary files (Rummagene). Names were converted to human gene symbols, whatever the organism studied; row order is not kept.

Genes (18): BTRC, CCL5, CUL1, CUL2, CUL3, CUL4A, CUL4B, CUL5, CUL7, CXCL10, FBXW11, GAPDH, HECTD1, RBX1, RNF7, RSAD2, SKP1, ZBTB25
Column: ppat.1005929.s014.docx-0-SYBR_Green_QPCR_Primers
Caption: least 48 hr post transfection. Different siRNA used in this study was listed in **S7 Table**  List of oligonucleotides used in this study.(DOCX)  Click here for additional data file

Paper: PMC5051689
